Source: Rummagene, which extracts columns of genes from supplementary tables. Genes are given as human symbols even where the study used another organism, and not in the table's order.

Genes (5): ARL13B GCLM KEAP1 NQO1 PTCH1
Column: pbio.3000620.s014.xlsx-S6E_Fig-Unnamed_1
Caption: for the data used to create the graphs throughout the paper are shown in **S1 Data**  Values for all data used to create the graphs throughout the paper.(XLSX)  Click here for additional data file

Paper: PMC7043785
